Paper: PMC13719536
Gene lists read by software from the paper's tables and supplementary files (Rummagene). Names were converted to human gene symbols, whatever the organism studied; row order is not kept.

Column: v1.xml-TABLE_1-Target
Genes (34): BACE1 NOS1 PTGS2 CYBB MAP2K1 MAPK3 NFKB1 FAS MAPK8 EIF2AK3 IL1B AGER NOS2 VDAC1 UQCRC1 APP MAPK9 CDK5 TNF EIF2S1 GAPDH ATF4 CASP9 IDE GRIN1 IL6 BAD IKBKB RELA XBP1 MAPK1 AKT1 CASP3 RAF1
